Source: Rummagene, which extracts columns of genes from supplementary tables. Genes are given as human symbols even where the study used another organism, and not in the table's order.

Genes (879): ABAT, ABCB4, ABCB6, ABCC3, ABHD5, ABL1, ABO, ACER1, ACER2, ACHE, ACKR3, ACMSD, ACOX3, ACP3, ACSF3, ACSL3, ACTR3, ADAM33, ADCY3, ADCY4, ADH1A, ADH5, ADI1, ADK, ADPRS, ADRA1A, ADRB1, ADRB2, ADRB3, AGPAT1, AGPAT2, AGT, AHCYL1, AK4, AKR1B1, AKR1C2, AKR1C3, AKR1C4, AKT1, AKT2, AKT3, ALB, ALDH1A1, ALDH1A3, ALDH3A1, ALDH3A2, ALDH5A1, ALK, ALKBH1, ALKBH3, AMD1, AMPD3, AMY2A, ANGPTL3, ANPEP, AOC3, APAF1, APH1A, APH1B, APOBEC3B, AR, ARG1, ARHGAP1, ARPC1B, ARPC2, ARPC5, ARSG, ASIC3, ATIC, ATP1A1, ATP2A3, ATP6AP1, ATXN3, ATXN3L, AURKB, AURKC, AWAT1, B3GALT5, B3GNT2, B3GNT3, B3GNT6, BACE1, BAG3, BCAT2, BCHE, BCKDK, BCL2A1, BCL2L1, BCL3, BCL6, BCL7B, BDH2, BHMT, BIN3, BIRC3, BIRC7, BLM, BMPR1A, BRCC3, BRD2, BRD3, BRPF3, BRS3, BRWD3, BTK, BTN3A1, C1GALT1, CA1, CA2, CA3, CA9, CACNA1C, CACNA1H, CACNA1S, CACNA2D1, CACNB3, CALCR, CALCRL, CALML3, CASP3, CASP4, CASP5, CASP7, CASP8, CASP9, CBFB, CBR3, CBS, CBX3, CBX8, CCL22, CCL5, CCL7, CCNA2, CCNE1, CCNE2, CCR3, CCR6, CCR7, CD1A, CD2, CD209, CD276, CD33, CD4, CD58, CD63, CD69, CDC25C, CDH3, CDK1, CDK18, CDK2, CDK3, CDK6, CDKL3, CERT1, CHCHD3, CHN2, CHRNA1, CHRNA3, CHRNB1, CHRNB2, CHRNB4, CHST4, CLCN3, CLEC4M, CLK3, CNOT3, COG3, COL1A2, COQ8A, CRBN, CRYGC, CSF2RA, CSNK1G3, CSNK2B, CST3, CTDSP1, CTNNB1, CTSK, CTSS, CXCL12, CXCL8, CXCR3, CXCR4, CYB5R3, CYP1A1, CYP1A2, CYP24A1, CYP27A1, CYP27B1, CYP2A6, CYP2C9, CYP3A4, CYP4F11, CYP8B1, CYTH3, DAP3, DAPK3, DCK, DCLK3, DCUN1D3, DDIT3, DDR2, DDX3X, DGAT2L6, DHCR24, DHFR, DHODH, DHRS9, DIO1, DIO3, DLL3, DNAJA2, DNASE1L3, DNMT3A, DNMT3B, DPP3, DRD2, DRD3, DTYMK, DUSP23, DUSP3, DUSP6, DVL3, DYRK3, E2F1, EBP, EGLN2, EGLN3, EHMT1, EHMT2, EIF2AK3, EIF3F, EIF3I, EIF4A3, EIF4E, ELANE, ELAVL3, ELK3, ELOVL1, ELOVL2, ELOVL3, ELOVL4, ELOVL5, ELOVL6, ELOVL7, ENPP3, ENTPD3, EPHA2, EPHA3, EPHA7, EPHA8, EPHB2, EPHB3, EPOR, ERBB2, ERBB3, ERCC2, ERCC3, ERI1, ESR1, ESR2, ESRRA, ESRRB, ESRRG, EYA3, F10, F2, F2RL2, F2RL3, FABP3, FADS1, FASN, FDPS, FER, FFAR3, FFAR4, FGD1, FGFR1, FGFR3, FGG, FKBP1A, FKBP3, FLNB, FLT1, FLT3, FLT4, FMO3, FN3KRP, FOSB, FOXM1, FOXO1, FPR3, FUT3, FUT4, FUT5, FUT6, FUT7, FUT9, GABARAPL2, GABRA1, GABRA3, GABRB2, GABRB3, GABRG2, GABRR2, GALNT3, GALR3, GAPDH, GART, GATD3, GBA3, GGT7, GK, GLRA3, GNAI3, GPAM, GPAT3, GPAT4, GPC3, GPD2, GPI, GPR173, GPR3, GPRC5A, GPRC5C, GRIA3, GRIA4, GRIK1, GRIK3, GRIN1, GRIN2B, GRIN2C, GRK3, GRM3, GSK3A, GSK3B, GSR, GSTA1, GSTA3, GSTM1, GSTM2, GSTM3, GSTP1, GSTT2B, GUCY1B1, GZMK, HAAO, HADHA, HADHB, HAVCR2, HCAR3, HCN3, HDAC1, HDAC3, HIBADH, HIBCH, HINT1, HIPK3, HK3, HLA-A, HLA-DRB3, HM13, HMGCR, HNMT, HNRNPH2, HPCAL1, HPRT1, HSD11B2, HSD17B1, HSD17B10, HSD17B12, HSD17B13, HSD17B3, HSD17B4, HSD17B7, HSD3B1, HSD3B2, HSP90AA1, HSP90AB1, HSPA4L, HSPA8, HTR1F, HTR3A, ICAM3, IDO1, IGFBP3, IGSF11, IKBKB, IKBKG, IKZF3, IL1RAP, IL31RA, IL36R, IL3RA, ILF3, IMPDH2, IP6K3, IPO5, IRAK3, IRAK4, IRF3, ISG20, ITGA3, ITGAM, ITGB2, ITGB3, ITPK1, ITPKA, ITPKB, ITPR2, ITPR3, JAK1, JAK2, JAK3, KAT6A, KCNA3, KCND3, KCNH3, KCNJ3, KCNJ4, KCNJ6, KCNK3, KCNK9, KCNN1, KCNN3, KCNQ1, KCNQ2, KCNQ3, KDM1A, KDM6B, KDR, KIR2DL3, KLK3, KMO, KMT2C, KPNA3, KYAT3, L3MBTL1, L3MBTL3, L3MBTL4, LAG3, LAMA1, LAMTOR3, LAP3, LCLAT1, LGALS3, LIG3, LMTK3, LOXL3, LPAR3, LPCAT1, LTA, LTB, LTBR, LYZ, MAGEA3, MAGI1, MAGI3, MAOA, MAOB, MAP1LC3A, MAP1LC3B, MAP1LC3C, MAP2K3, MAP2K6, MAP3K11, MAP3K15, MAP3K3, MAP4K3, MAPK10, MAPK12, MAPK13, MAPK14, MAPK3, MAPK6, MAPK8, MAPKAPK3, MAPT, MARK3, MASP1, MAST3, MC3R, MC4R, MC5R, MCL1, MCOLN3, MDM2, ME3, MED23, MEST, MET, METTL3, MGST3, MIF, MLLT3, MME, MMP11, MMP12, MMP13, MMP16, MMP2, MMP3, MMP8, MOCS3, MOGAT3, MPG, MPHOSPH8, MRGPRX1, MT-ND6, MUC1, MYH7, MYLK3, MYOF, NCOA3, NCOR2, NCSTN, NEK2, NEK3, NEU3, NFKB2, NLRP3, NMBR, NMNAT3, NMUR1, NOS1, NOS2, NOS3, NOTCH1, NOTCH3, NOX3, NPPA, NPR2, NPR3, NR1H3, NR1I3, NR2E3, NR2F1, NR3C1, NR3C2, NR4A1, NR4A3, NSD3, NT5C, NT5M, NTRK1, NTRK2, NTRK3, NUDT10, NUDT11, NUDT3, OAT, OGFOD1, OPN3, OPRL1, ORAI1, ORAI3, OTC, OTUD3, P2RX1, P2RX2, P2RX3, PADI3, PAK3, PAN3, PANK3, PAPSS2, PARP1, PARP15, PARP3, PBK, PCBP3, PCK1, PDE10A, PDE11A, PDE1A, PDE1B, PDE1C, PDE2A, PDE3A, PDE3B, PDE4A, PDE4B, PDE4C, PDE4D, PDE5A, PDE6A, PDE6B, PDE6C, PDE6D, PDE6H, PDE7A, PDE7B, PDE8A, PDE8B, PDE9A, PDK2, PDK3, PDPK1, PEX2, PFKFB3, PGR, PHF19, PHGDH, PIK3C2A, PIK3C2B, PIK3C2G, PIK3C3, PIK3CA, PIK3CB, PIK3CD, PIK3CG, PIK3R1, PIK3R2, PIK3R4, PIKFYVE, PIM1, PIM3, PKM, PKN3, PLA2G15, PLA2G2A, PLA2G2C, PLA2G3, PLAAT3, PLAAT4, PLAU, PLCB3, PLD3, PLD4, PLIN3, PLIN5, PLK3, PLOD3, PMP22, PNKP, PNMT, POFUT3, POLA1, POLD1, POLE3, POLG, POLR2A, PON3, POU3F2, POU3F3, POU5F1, PPARG, PPP3CA, PPP3R1, PPP6R3, PRDM2, PRDX3, PRKAA2, PRKAB1, PRKAB2, PRKACA, PRMT3, PRSS1, PRSS3, PRTN3, PSEN1, PSEN2, PSENEN, PSMB2, PSMB3, PSMB4, PSMD1, PSME3, PSMG1, PSMG3, PTEN, PTGES3, PTP4A3, PTPN1, PTPN3, RAB11A, RAB5A, RABL3, RAC2, RAC3, RAF1, RAPGEF3, RARA, RARG, RASGRP3, RBBP9, RBM3, RECQL, RELA, REN, RIOK3, RIPK3, RIPK4, RNASE3, RORC, RPS6KA2, RPS6KA3, RPSA, RSPO3, RUNX1, RXFP3, RXFP4, RXRA, RXRB, RXRG, RYR3, S1PR2, S1PR3, S1PR5, SBK3, SCN10A, SCN1A, SCN3A, SCP2, SELL, SELP, SELPLG, SENP3, SERPINH1, SF3A3, SF3B3, SFN, SGK3, SHARPIN, SHC1, SHMT1, SIGLEC15, SIGMAR1, SIK3, SIRT3, SLC12A3, SLC13A3, SLC16A1, SLC16A3, SLC16A7, SLC16A8, SLC17A2, SLC18A3, SLC1A1, SLC1A3, SLC22A3, SLC22A8, SLC23A1, SLC25A3, SLC25A6, SLC26A3, SLC27A5, SLC28A3, SLC2A3, SLC34A1, SLC34A3, SLC43A1, SLC4A7, SLC5A7, SLC6A11, SLC6A15, SLC6A3, SLC6A4, SLC7A3, SLC9A3, SLCO1A2, SLCO3A1, SMAD3, SMPD3, SMYD3, SNRNP200, SNX3, SOD2, SORT1, SPIN3, SPPL2A, SPRR3, SRC, SRD5A1, SRD5A2, SRM, SRPK3, SSTR3, SSTR5, ST3GAL3, STARD3, STAT1, STAT3, STK24, STK3, STK32C, STK4, SULT1A1, SULT2A1, SUMO1, SUMO2, SUPV3L1, SUV39H1, SUV39H2, TAAR9, TAB3, TAC3, TACC3, TACR3, TAF3, TAOK3, TAP1, TAS1R2, TAS1R3, TAS2R13, TAS2R3, TDRD3, TEAD3, TEAD4, TENT4B, TGFB1, TGFB3, TGM3, TGM6, TH, THRAP3, TIGIT, TIMP3, TK1, TLR3, TLR5, TM7SF2, TMTC3, TNFAIP3, TNFRSF13C, TNS3, TPI1, TPM3, TPSD1, TRDMT1, TRPA1, TRPC3, TRPC6, TRPM3, TRPV3, TRPV5, TSSK3, TUBA1A, TUBA3C, TUBB3, TUBB4B, TXNRD1, TXNRD3, TYMS, UBA3, UBE2D3, UCK2, UGT1A3, UGT1A4, UGT2B15, ULK3, USP13, USP17L2, USP3, VDAC3, VHL, VIPR2, VPS35, VRK3, WASF3, WDR5, WNK3, WNT3, WRN, XIAP, YAP1, YBX3, YTHDF3, YWHAB, YWHAE, YWHAG, YWHAH, YWHAQ, YWHAZ, ZBTB48, ZMYND8
Column: Table1.xlsx-Supplementary_Table_S6-Table_S6_Venn_diagram_intersection_analysis_of_MNPN_target_genes_and_turquoise_module_DEGs

Genes (530): AATF, ABCA5, ABCC1, ABHD14B, ABL2, ACAD8, ACADSB, ACOT7, ACOT9, ACP6, ACTN1, ACVR2A, ADD3, ADGRD1, ADGRG6, ADM, AGRN, AGTRAP, AJAP1, ALDH1A1, ALDH2, ALDH3A2, ALDH6A1, ALDH9A1, AMIGO2, ANGPT2, ANGPTL4, ANKRD6, ANPEP, AP1S1, APBB2, APLN, APP, AQP9, ARFGAP1, ARRDC4, ARSG, ARSI, ARSJ, ASPHD2, ATAD3B, B3GAT3, B4GALT2, BAK1, BBS2, BCL11A, BCL11B, BCOR, BEX3, BMP1, BMP2, BMPR1B, BSG, C1QTNF6, C5AR1, CA2, CA9, CALU, CAPN7, CASK, CAV1, CAVIN3, CCL11, CCNA1, CCNG2, CD151, CD1C, CD1E, CD276, CD300LG, CDC42EP3, CDK6, CDKN1A, CDR2L, CDSN, CEBPB, CEBPD, CEMIP2, CEP15, CEP76, CFAP251, CHPF, CHST1, CHST3, CHST7, CIDEB, CLCF1, CLGN, CLIP2, CLSTN1, CLSTN3, CLYBL, CNTNAP2, COCH, COL13A1, COL16A1, COL27A1, COL4A1, COL4A2, COL4A5, COL4A6, COL5A3, COL7A1, CPA4, CRIP1, CSF2, CSPG4, CTSL, CUL3, CXCL1, CXCL14, CXCL3, CXCL5, CXCL6, CXXC5, CYB5A, CYP11A1, CYP27B1, CYP2E1, CYP2F1, CYP2R1, CYP4B1, CYP4X1, DCBLD1, DCBLD2, DDIT4, DENND1A, DENND2D, DEPDC7, DKK1, DKK2, DLX5, DNAH17, DNAH5, DNASE1L3, DNMT3B, DSC1, DSG2, DUSP10, DUSP6, DYSF, DZIP1, ECHDC2, EFHC2, EGLN3, EIF4E3, EIF5A2, ELAVL2, ELL3, EML1, EN1, ENAH, EPHB2, EPHB4, EPHB6, EPHX2, ERF, ERRFI1, ESM1, EXT1, EXT2, F2RL1, FA2H, FADD, FADS3, FAIM2, FBLIM1, FBN2, FBXO2, FEZ1, FHIT, FHOD1, FJX1, FKBP14, FLNA, FOLR3, FOXD1, FOXF2, FSCN1, FST, FSTL3, FURIN, FXYD5, G0S2, GAA, GALNT2, GALNT6, GATD3, GATM, GDPD2, GIPC2, GJA1, GJB3, GLI3, GNA12, GNA14, GNGT1, GOLPH3L, GOT1, GPNMB, GPR153, GPR158, GPR161, GPR176, GPR68, GRAMD1C, GSDME, GYPC, H2AC17, H2BC12, H2BC12L, H2BC5, H2BC9, H4C11, HAPLN1, HAS2, HDHD2, HIBCH, HMGA2, HMGB3, HOMER3, HOXA1, HOXC10, HPGD, HSF2BP, HSPH1, ID3, IER5L, IGF1R, IGF2BP2, IGFBP3, IGFL2, IL11, IL13RA2, IL1B, IL24, IL6, INHBA, INHBB, INPP1, IRAK1BP1, IRS1, IRX4, ISOC1, ITGA3, ITGA5, ITGA6, ITGB4, ITPRID2, JAG2, KGD4, KIAA0232, KIF3C, KIRREL1, KLF10, KLF7, KLRF1, KRCC1, KRT15, KYNU, LACTB, LAMA1, LAMA3, LAMB3, LAMC2, LARGE2, LCE3D, LDOC1, LEAP2, LETM2, LIMA1, LIPG, LMO4, LOXL2, LRP12, LRRC8A, LRRC8E, LTBP1, MAD1L1, MAGEA4, MAPKAPK2, MAZ, MBNL3, MCTP1, MET, MIF4GD, MKNK2, MLLT11, MMAB, MMP1, MMP10, MMP13, MMP14, MMP19, MMP3, MNS1, MORC2, MRPS17, MSC, MT2A, MYDGF, MYH10, MYH9, MYO10, MYO1B, MYO5C, NAGS, NANOS1, NAV1, NBPF20, NCOA1, NEDD4, NEFL, NEXMIF, NFIA, NFIL3, NID1, NKX2-3, NLGN1, NMB, NRIP1, NRIP3, NRP2, NUPR1, NXN, OCA2, ODC1, OGFRL1, OLFML2A, OPN3, OSM, OSMR, OXCT1, PAEP, PANX1, PAPPA, PAQR8, PAX1, PBX1, PC, PCBD2, PCDH17, PCDHB14, PCSK1, PDCD6IP, PDGFA, PDGFC, PDLIM7, PDPN, PEBP1, PFDN2, PFKFB3, PFKFB4, PFN2, PGBD5, PGF, PHLDB2, PI15, PLAC1, PLAC8, PLAT, PLAU, PLAUR, PLOD1, PLOD3, PLPP6, PLTP, PLVAP, PNLIPRP3, POPDC3, PPFIA1, PPIF, PPM1L, PRIMA1, PRNP, PROC, PROCR, PROK2, PRR5, PRSS23, PTGFRN, PTGS2, PTHLH, PTK2, PTK7, PTN, PTPRZ1, PTRH1, PTX3, PUS1, PXDN, PXN, RAB31, RASEF, RASL11B, RDH5, REEP3, RIC3, RIMS3, RIPK2, RNF150, ROBO2, RRAS, RRAS2, RTKN, SACK1A, SAP18, SCARA3, SCG5, SCRN1, SDK1, SDK2, SDS, SELENOP, SEMA3C, SEMA4D, SEMA4F, SERPINA3, SERPINE1, SERPINE2, SERPINI2, SFXN3, SH3PXD2B, SHC1, SIAH1, SIM2, SKIL, SLC16A1, SLC16A14, SLC1A1, SLC25A32, SLC27A2, SLC27A6, SLC28A3, SLC2A12, SLC39A14, SLC39A4, SLC39A6, SLC4A2, SLC6A1, SLC6A15, SLC7A11, SLC7A2, SLC7A5, SLC9A9, SLCO1B3, SMS, SMTN, SNAI2, SNAPC1, SOCS3, SOX2, SOX8, SPINK6, SPOCD1, SPRR2G, SPRY4, SRM, SSBP2, SSH1, STC1, STC2, STEAP1, STK3, STON2, STRBP, STRN3, STX1A, SUCLG2, TAGLN3, TCEA3, TCEAL9, TDO2, TDRD3, TEAD4, TFPI2, TGFB1, TGFBI, TGIF1, TH, THBS1, TIFA, TIGAR, TINAGL1, TLR3, TLR5, TMEM44, TMEM92, TMTC2, TNC, TNFRSF11A, TNFRSF12A, TNFRSF1A, TOR1B, TRAPPC6A, TREM1, TREM2, TRIM13, TRIO, TSPAN15, TTC7B, TTYH3, TUBG1, TUSC1, UAP1L1, UBL3, UCN2, ULK1, USP9Y, VAV2, VEGFA, VEGFC, WDR49, WDR54, WNT7A, WNT7B, XKR4, XPA, XPR1, YBX2, ZBTB5, ZDHHC15, ZNF114, ZNF14, ZNF350, ZNF519, ZNF658, ZNF83, ZNF85, ZYX
Column: Table1.xlsx-Supplementary_Table_S6-Unnamed_1

Genes (38): ALDH1A1, ALDH3A2, ANPEP, ARSG, CA2, CA9, CD276, CDK6, CYP27B1, DNASE1L3, DNMT3B, DUSP6, EGLN3, EPHB2, HIBCH, IGFBP3, ITGA3, LAMA1, MET, MMP13, MMP3, OPN3, PFKFB3, PLAU, PLOD3, SHC1, SLC16A1, SLC1A1, SLC28A3, SLC6A15, SRM, STK3, TDRD3, TEAD4, TGFB1, TH, TLR3, TLR5
Column: Table1.xlsx-Supplementary_Table_S6-Unnamed_2

Genes (24): ALDH1A1, ANPEP, CA2, CA9, CD276, CDK6, CYP27B1, DNMT3B, EGLN3, IGFBP3, ITGA3, LAMA1, MET, MMP13, MMP3, PFKFB3, PLAU, SHC1, SLC16A1, SLC1A1, SLC6A15, TGFB1, TLR3, TLR5
Column: Table1.xlsx-Supplementary_Table_S7-Unnamed_4; Table1.xlsx-Supplementary_Table_S7-Unnamed_12

Genes (37): ALDH1A1, ALDH3A2, ANPEP, ARSG, CA2, CA9, CD276, CDK6, CYP27B1, DNASE1L3, DNMT3B, DUSP6, EGLN3, EPHB2, HIBCH, IGFBP3, ITGA3, LAMA1, MET, MMP13, MMP3, OPN3, PFKFB3, PLAU, PLOD3, SHC1, SLC16A1, SLC1A1, SLC28A3, SRM, STK3, TDRD3, TEAD4, TGFB1, TH, TLR3, TLR5
Column: Table1.xlsx-Supplementary_Table_S11-Table_S11_Hub_genes_identified_by_each_machine_learning_method

Genes (13): ARSG, CA9, DNMT3B, HIBCH, PLAU, PLOD3, SHC1, SLC16A1, SLC1A1, SLC28A3, TDRD3, TGFB1, TH
Column: Table1.xlsx-Supplementary_Table_S12-Unnamed_1

Paper: PMC12508658 (part 2 of 2)
